Paper: PMC12123460
Gene lists read by software from the paper's tables and supplementary files (Rummagene). Names were converted to human gene symbols, whatever the organism studied; row order is not kept.

Column: oc5c00052_si_001.pdf-10-C2
Genes (12): BBS9, C12orf57, C3, C4A, C5, C6, C7, C9, NUCLEOLIN, PLAC8, SUPT20H, TBL1XR1

Column: oc5c00052_si_001.pdf-12-C3
Genes (7): BBS9, C12orf57, C3, C4A, C5, C6, SUPT20H

Column: oc5c00052_si_001.pdf-12-C4
Genes (8): C12orf57, C5, C6, C7, NUCLEOLIN, PLAC8, SUPT20H, TBL1XR1

Column: oc5c00052_si_001.pdf-13-C1
Genes (7): C12orf57, C2, C3, C4A, C5, C6, C7
